Source: Rummagene, which extracts columns of genes from supplementary tables. Genes are given as human symbols even where the study used another organism, and not in the table's order.

Genes (47): ADH1B, ADH1C, ADRA1A, ADRA1B, ADRA2A, ADRB1, ADRB2, AKR1B1, BAX, BCL2, CA2, CAMTA2, CASP3, CASP8, CASP9, CHRM1, CHRM2, CHRM3, CHRM4, CHRNA2, CTRB1, DRD1, GABRA1, GRIA2, HSP90AA1, KCNH2, LTA4H, LYZL6, MAOA, MAOB, MAP2, NCOA1, NCOA2, NR3C2, OPRM1, PGR, PLAU, PON1, PRKCA, PRSS1, PTGS1, PTGS2, RXRA, SCN5A, SLC6A2, SLC6A3, SLC6A4
Column: medi-104-e41317-s001.docx-1-Symbol

Paper: PMC11789889
